Source: Rummagene, which extracts columns of genes from supplementary tables. Genes are given as human symbols even where the study used another organism, and not in the table's order.

Genes (12): PDCD1LG2, KIR3DL1, TNFSF9, CD80, ICOS, CD70, TNFRSF9, TIGIT, LAG3, CTLA4, IDO1, ICOSLG
Column: Table_2.docx-0-Supplementary_table_2_Forty-seven_known_immune_checkpoint-associated_genes
Caption: Click here for additional data file

Genes (12): CD276, TNFRSF8, HHLA2, CD86, TNFSF14, TNFRSF4, TNFRSF14, PDCD1, IDO2, LAIR1, CD40, TNFSF15
Column: Table_2.docx-0-Supplementary_table_2_Forty-seven_known_immune_checkpoint-associated_genes_1
Caption: Click here for additional data file

Genes (12): BTLA, CD48, LGALS9, CD27, HAVCR2, CD40LG, CD274, CD244, TMIGD2, TNFRSF25, CD28, ADORA2A
Column: Table_2.docx-0-Supplementary_table_2_Forty-seven_known_immune_checkpoint-associated_genes_2
Caption: Click here for additional data file

Genes (11): VTCN1, TNFSF18, CD200R1, CD44, NRP1, TNFRSF18, CD160, VSIR, CD200, TNFSF4, BTNL2
Column: Table_2.docx-0-Supplementary_table_2_Forty-seven_known_immune_checkpoint-associated_genes_3
Caption: Click here for additional data file

Genes (50): ABCA1, BST2, CHST2, ATP2C1, BEST1, ADRM1, AXL, AQP9, CCL5, AHR, CCL24, CLEC5A, ACVR1B, APLNR, CXCR6, CCL20, BTG2, CXCL11, CXCL10, ACVR2A, ADORA2B, CCL2, CXCL6, CCL7, CCL17, CD69, CD40, CDKN1A, CSF3, CD48, CMKLR1, CXCL9, CSF1, CCL22, CD55, ADM, CD82, CSF3R, C3AR1, C5AR1, CCRL2, ATP2B1, CCR7, CALCRL, CX3CL1, CD70, CD14, BDKRB1, ABI1, ATP2A2
Column: Table_1.docx-0-Supplementary_table_1_Inflammatory_response-related_genes
Caption: Click here for additional data file

Genes (50): IL4R, IL15, CXCL8, GCH1, IL18RAP, IL7R, HIF1A, FFAR2, IL15RA, DCBLD2, IL12B, HAS2, HRH1, IL1A, IFNAR1, EIF2AK2, ICOSLG, HBEGF, GPR132, IL6, GNA15, INHBA, IL18R1, GPC3, EBI3, GP1BA, F3, GNAI3, EMP3, IL1B, IRF1, IRAK2, IL2RB, HPN, FZD5, FPR1, GABBR1, IFNGR2, CYBB, IL10, EREG, IL10RA, EDN1, ICAM1, IFITM1, ICAM4, GPR183, IL18, IL1R1, ADGRE1
Column: Table_1.docx-0-Supplementary_table_1_Inflammatory_response-related_genes_1
Caption: Click here for additional data file

Genes (50): KCNMB2, PSEN1, LAMP3, MXD1, NFKBIA, NAMPT, MYC, OPRK1, P2RX7, PIK3R5, PROK2, KCNA3, ITGB8, LDLR, IRF7, PLAUR, NLRP3, PTAFR, LTA, MEP1A, LIF, ITGB3, NMUR1, MEFV, PDPN, LY6E, NMI, NPFFR2, MMP14, NDP, PDE4B, MARCO, MSR1, NOD2, OLR1, KCNJ2, LCK, LYN, OSMR, NFKB1, KIF1B, PCDH7, KLF6, ITGA5, P2RY2, LCP2, MET, P2RX4, OSM, LPAR1
Column: Table_1.docx-0-Supplementary_table_1_Inflammatory_response-related_genes_2
Caption: Click here for additional data file

Genes (50): RHOG, SERPINE1, TACR1, SEMA4D, ROS1, SRI, RGS1, SELENOS, RIPK2, SLC4A4, RAF1, TNFSF15, PTGIR, RGS16, RELA, TPBG, SLC31A2, TACR3, SELL, SLC7A2, STAB1, RNF144B, TAPBP, PTGER4, TIMP1, SLC28A2, TNFRSF9, SPHK1, PTGER2, VIP, SLC11A2, SGMS2, SLAMF1, RTP4, TLR3, PVR, TLR1, SLC31A1, TNFSF9, SLC7A1, PTPRE, SELE, RASGRP1, TLR2, TNFSF10, SCN1B, SCARF1, SLC1A2, TNFAIP6, TNFRSF1B
Column: Table_1.docx-0-Supplementary_table_1_Inflammatory_response-related_genes_3
Caption: Click here for additional data file

Paper: PMC9609423
